Gene lists read by software from the paper's tables and supplementary files (Rummagene). Names were converted to human gene symbols, whatever the organism studied; row order is not kept.

Genes (5): C2, C3, C4A, C5, CD1D
Column: 41598_2023_49606_MOESM1_ESM.docx-2-Failure_no
Caption: Supplementary Information

Paper: PMC10721629
